Gene lists read by software from the paper's tables and supplementary files (Rummagene). Names were converted to human gene symbols, whatever the organism studied; row order is not kept.

Genes (5): AREG, BTC, EGF, EGFR, EREG
Column: ijo-50-06-1947.nxml--Unnamed_0
Caption: TGFα and EGFR, while expression of EGF, β-cellulin and epiregulin was low or absent (**Table I**)  Epidermal growth factor receptor (EGFR) ligand and EGFR mRNA expression in cervical cancerMedianAREGBTCEGFEREGHB-EGFTGFαEGFR

Paper: PMC5435322
